Paper: PMC11336372
Source: Rummagene, which extracts columns of genes from supplementary tables. Genes are given as human symbols even where the study used another organism, and not in the table's order.

Column: mmc1.docx-0-Gene
Genes (16): PDHB, DBT, LIAS, LIPT1, MTF1, GCSH, DLAT, ATP7B, ATP7A, CDKN2A, PDHA1, DLD, SLC31A1, FDX1, GLS, DLST
